Paper: PMC4460923
Source: Rummagene, which extracts columns of genes from supplementary tables. Genes are given as human symbols even where the study used another organism, and not in the table's order.

Column: 1755-8794-8-S2-S9.pdf-3-OS
Genes (15): PTCH1, CDH5, STAMBPL1, FLT1, CD74, GRK5, SREBF2, DPP4, PECAM1, STAT6, TCF4, GZMB, TOP1, MDH2, FGR
